Paper: PMC11315340
Gene lists read by software from the paper's tables and supplementary files (Rummagene). Names were converted to human gene symbols, whatever the organism studied; row order is not kept.

Column: pone.0305893.s001.xlsx-Table_S1-Unnamed_1
Genes (2384): AAAS, AADAC, AAR2, AARSD1, ABCA7, ABCC10, ABCF3, ABCG2, ABHD12, ABHD14A, ABHD17A, ABHD3, ABHD6, ABLIM3, ABR, ACAT2, ACKR2, ACO2, ACOT9, ACP2, ACP4, ACP7, ACSF3, ACSS2, ACTL6A, ACTL7B, ACTN2, ACTR1B, ACTR5, ACTR6, ACVRL1, ACY1, ADA, ADAD2, ADAM29, ADAMTS7, ADAMTSL5, ADAR, ADARB1, ADCK5, ADCY5, ADGRA2, ADGRE1, ADGRG1, ADIPOR2, ADIRF, ADM, ADRM1, ADSL, AFG2A, AFG3L2, AGA, AGAP3, AGFG2, AGPAT2, AGTRAP, AHCYL1, AHSP, AIDA, AIF1L, AIP, AJUBA, AKAP1, AKR7A2, AKT1S1, AKTIP, ALAD, ALDH2, ALDH3B1, ALG5, ALKBH4, ALKBH5, ALKBH6, ALKBH7, ALYREF, AMBN, AMBP, AMDHD2, AMER3, AMIGO1, AMN, AMPD1, AMPH, AMY2B, AMZ2, ANGPTL6, ANKRA2, ANKRD24, ANKS3, ANO3, ANP32E, ANTKMT, ANTXR1, ANXA11, ANXA2, ANXA4, ANXA6, AP1G2, AP1M2, AP1S1, AP2S1, AP3S1, AP3S2, AP4M1, APBA2, APBA3, APOF, APRT, ARAF, ARAP3, ARF3, ARF6, ARFGAP1, ARG2, ARHGAP27, ARHGAP9, ARHGDIA, ARHGDIG, ARHGEF1, ARHGEF28, ARHGEF5, ARL2, ARL6IP4, ARL6IP6, ARMC12, ARMC2, ARMC8, ARMH2, ARPC3, ARPP19, ARR3, ARRDC1, ARRDC2, ARSI, ARSL, ASB13, ASB6, ASF1B, ASGR2, ASIC3, ASIP, ASNS, ASPDH, ASPHD2, ASPNAT, ASPSCR1, ATAD1, ATF2, ATG16L2, ATG9A, ATP5F1D, ATP5IF1, ATP5MC1, ATP5PD, ATP5PF, ATP5PO, ATP6AP1, ATP6V1F, ATP9A, ATPAF2, ATXN7L2, AUP1, AVPI1, B2M, B3GNT3, B3GNT9, B4GALNT1, B4GALT4, B4GAT1, B9D1, BACE1, BAD, BAG2, BAG3, BAG5, BAIAP2L1, BANK1, BBIP1, BCAN, BCAP31, BCAR1, BCAS2, BCKDHA, BCL2L10, BCL9, BCLAF1, BCR, BCS1L, BET1L, BICDL1, BID, BKGD, BLM, BNIP3, BOC, BOLA1, BOLA3, BOP1, BORA, BORCS5, BRF2, BRMS1, BRPF1, BRPF3, BTC, BTF3, BTF3L4, BTG4, BTNL2, BUD23, C11orf42, C11orf98, C12orf57, C14orf93, C15orf40, C16orf90, C17orf107, C19orf38, C19orf47, C19orf53, C19orf81, C1QTNF4, C1orf105, C1orf122, C1orf50, C1orf53, C1orf74, C1orf87, C1orf94, C21orf91, C2CD2L, C2orf76, C5AR1, C5orf34, C5orf63, C7orf25, C8orf34, C8orf76, C9orf72, CA9, CABLES1, CACNA2D2, CALB1, CALM3, CAMKK2, CAMSAP2, CAMTA2, CAPN14, CAPNS1, CARS1, CARS2, CASKIN2, CASP8AP2, CASQ2, CASTOR2, CAT, CATSPERG, CC2D1A, CCAR1, CCAR2, CCDC106, CCDC107, CCDC12, CCDC120, CCDC136, CCDC137, CCDC14, CCDC167, CCDC179, CCDC28B, CCDC3, CCDC32, CCDC33, CCDC42, CCDC57, CCDC63, CCDC73, CCDC9, CCDC92, CCIN, CCM2, CCNB1, CCNDBP1, CCNJL, CCNT1, CCT8, CD109, CD151, CD164, CD164L2, CD2, CD24, CD28, CD302, CD320, CD79B, CD80, CD99L2, CDA, CDC123, CDC20, CDC25A, CDC25B, CDC26, CDC40, CDC42EP4, CDC45, CDH15, CDH22, CDIP1, CDIPT, CDK1, CDK10, CDK16, CDK18, CDK2, CDK20, CDK3, CDK5RAP3, CDK8, CDKN2C, CDT1, CEACAM19, CEACAM20, CEBPB, CELA1, CELSR2, CEND1, CENPE, CENPI, CENPN, CEP128, CEP131, CEP290, CEP57, CEP57L1, CERS4, CETN2, CETN3, CFAP276, CFAP410, CFAP43, CFAP57, CFAP69, CGN, CHCHD6, CHCHD7, CHEK1, CHFR, CHID1, CHKB, CHLSN, CHMP1A, CHMP2A, CHMP4A, CHMP5, CHMP6, CHPF2, CHRAC1, CHST10, CHST11, CHST12, CHST3, CHTF18, CHTOP, CIB2, CIDEA, CIMIP2A, CINP, CISD3, CISH, CKM, CLIP2, CLK3, CLMB, CLN6, CLN8, CLPP, CLTB, CLTRN, CMC4, CNEP1R1, CNGB1, CNIH4, CNNM4, CNP, CNPY2, CNRIP1, CNTD1, COA4, COG1, COL15A1, COL19A1, COL23A1, COL28A1, COLEC12, COLGALT2, COMMD4, COMMD7, COMMD9, COPB1, COPS6, COPS7A, COPS9, COQ10A, COQ10B, COQ3, COQ4, CORO6, COX14, COX19, COX4I1, COX7A1, COX7A2, COXFA4L3, CPA2, CPB2, CPN1, CPO, CPS1, CRB3, CRHBP, CRHR1, CRIM1, CROCC, CRTAP, CRY2, CSAD, CSDC2, CSK, CSKMT, CSNK1D, CSPG5, CSRNP1, CSRNP2, CSTB, CT83, CTDNEP1, CTDSP2, CTIF, CTNNBIP1, CTNS, CTRC, CTSB, CTSD, CTSF, CTU2, CUEDC2, CUTA, CWC22, CXorf38, CYB561D2, CYB5A, CYB5R1, CYP27B1, CYP2D6, CYP4F22, CYTH1, CYTH2, CZIB, DAGLB, DALRD3, DAPK3, DARS1, DAZAP1, DAZL, DBF4B, DBNL, DBT, DCLRE1A, DCP2, DCTN1, DDIT4, DDO, DDRGK1, DDT, DDX28, DDX39B, DDX3X, DDX56, DEF8, DEGS2, DELE1, DENND2B, DENND2C, DENND3, DENND4C, DERL1, DERL3, DESI2, DGAT1, DGKZ, DHCR24, DHCR7, DHPS, DHRS13, DHRS4, DHX37, DHX58, DIABLO, DIMT1, DISP2, DKK3, DLGAP4, DLGAP5, DMAC1, DMAP1, DMGDH, DMWD, DNA2, DNAH1, DNAI1, DNAI3, DNAJA4, DNAJB2, DNAJB4, DNAJB6, DNAJC11, DNAJC14, DNAJC18, DNAJC22, DNAJC24, DNAJC30, DNAJC5, DNAJC7, DND1, DNPEP, DNPH1, DOC2B, DOCK6, DOK4, DOLPP1, DPCD, DPEP1, DPH1, DPH7, DPM3, DPP3, DPP7, DRAP1, DRC10, DRC11L, DRC3, DRG1, DSN1, DTWD1, DTX2, DUOXA2, DUS1L, DUS2, DUS3L, DUS4L, DUSP11, DUSP12, DUSP22, DUSP28, DUSP5, DUT, DVL1, DYDC1, DYNC2H1, DYNC2I2, DYNLL1, DYNLRB1, DYNLT1, E2F2, ECHS1, ECI1, EDARADD, EDF1, EEF1AKMT1, EEF1AKMT4, EEF1D, EEF1G, EEIG1, EFCAB12, EFHD2, EFNA3, EFNB1, EGR1, EHBP1, EHD1, EHD4, EIF1, EIF2A, EIF2AK1, EIF2B2, EIF2B4, EIF2B5, EIF3B, EIF3F, EIF3G, EIF5A2, EIF6, EIPR1, ELAC2, ELOB, ELOVL1, ELP6, EMC10, EMC2, EMC3, EMC6, EMC7, EME2, EMG1, EML3, ENDOG, ENDOU, ENHO, ENKD1, ENO1, ENTPD6, ENTREP1, EP400, EPB41L5, EPB42, EPHA7, EPHB6, EPHX1, EPM2A, EPN2, ERCC4, ERCC6, ERCC6L, EREG, ERGIC3, ERI2, ERICH2, ESCO2, ESYT2, ESYT3, ETF1, ETFA, ETFB, ETFBKMT, ETS2, EVA1B, EVL, EXOC7, EXOSC2, EXOSC4, EXOSC6, F11R, F12, F8, FAAP100, FADD, FAM107A, FAM131C, FAM151B, FAM162A, FAM163A, FAM174C, FAM193B, FAM219B, FAM241B, FAM32A, FAM3A, FAM3B, FAM50A, FAM76B, FAM8A1, FANCA, FARP2, FARSA, FASTKD1, FASTKD2, FASTKD4, FAT2, FAU, FBL, FBRS, FBRSL1, FBXL16, FBXO17, FBXO31, FBXO34, FBXO38, FBXO4, FBXO41, FDPS, FDX2, FDXR, FFAR4, FGD1, FGD5, FGF20, FGFR1OP2, FHIP1A, FHIP2B, FIBP, FIGLA, FIS1, FKBP2, FKBP3, FKBP4, FKBPL, FLNC, FLOT2, FLT3, FLT4, FMNL3, FN3KRP, FOSL2, FOXF1, FOXK2, FOXM1, FOXR2, FOXS1, FREY1, FRMD5, FRS3, FRYL, FSIP1, FSTL3, FTHL17, FTSJ1, FUNDC2, FUS, FXR2, FXYD6, FZR1, GAB2, GADD45GIP1, GAK, GALE, GALK1, GALNS, GALNT10, GALNT6, GALT, GARS1, GAS7, GASK1A, GATAD1, GATB, GATD1, GATM, GBA1, GBA2, GBP5, GBX1, GBX2, GCA, GCAT, GCDH, GCNT3, GDF9, GDI1, GDPD5, GDPGP1, GEM, GEMIN6, GET1, GET3, GFER, GFI1, GFOD2, GFPT2, GGA1, GGA2, GGA3, GGCX, GGH, GGT1, GGT6, GHRHR, GIMAP8, GINS2, GIT1, GLB1, GLI1, GLIPR2, GLMP, GLP2R, GLRX3, GLS, GLT8D1, GMFG, GMNN, GMPPA, GMPR, GNA14, GNAZ, GNB1L, GNL3L, GOLPH3L, GOLT1B, GON7, GORASP1, GPAA1, GPAT3, GPCPD1, GPD1, GPM6A, GPN2, GPR108, GPR137, GPR160, GPRC5A, GPS1, GPS2, GPX1, GPX4, GPX6, GRAMD1A, GRHPR, GRIN2C, GRIN3B, GRIPAP1, GRK2, GRK4, GRK5, GRK6, GRWD1, GSDMB, GSE1, GSK3B, GSTK1, GSTM3, GTF2B, GTF2E2, GTF2F1, GTF2IRD1, GTF3A, GTF3C2, GTF3C3, GTF3C5, GTPBP3, GZMA, H1-10, H2AC1, H2AC18, H2AC19, H2AJ, H2BK1, HABP2, HACL1, HACL2, HADHA, HAGH, HAPLN1, HARBI1, HASPIN, HAUS7, HBP1, HCN4, HDAC6, HDGFL2, HDHD3, HELQ, HELT, HEMK1, HENMT1, HEPACAM2, HERC5, HEXIM1, HHATL, HIBCH, HID1, HIP1R, HLA-DQA1, HLX, HMGB2, HMMR, HNF1B, HNF4G, HNRNPH1, HOATZ, HOMER3, HOXD9, HPS1, HPS4, HRAS, HRH1, HROB, HS6ST1, HSBP1, HSD17B1, HSD17B2, HSD17B7, HSD17B8, HSF1, HSF4, HSPA4L, HSPA9, HTR1B, HTRA2, HYI, ICA1, ICAM2, IDH2, IDH3B, IDH3G, IDI1, IER2, IER5L, IFFO1, IFT22, IFT38, IFT57, IFT81, IGFBP6, IGFBP7, IGHMBP2, IKBKE, IKBKG, IL10RA, IL12B, IL15, IL17B, IL17D, IL6, ILDR1, IMMP2L, IMP3, IMP4, IMPDH1, ING2, ING3, INO80B, INTS11, IPO13, IPO9, IQCB1, IQSEC2, IRF3, IRF8, ISCA2, ISYNA1, ITGA2, ITGAD, ITGAL, ITGB4, ITGB5, ITIH2, IVD, IZUMO1R, IZUMO4, JAG2, JAKMIP1, JAZF1, JMJD7, JOSD2, JPT2, KANK3, KAT14, KAT6A, KATNB1, KBTBD7, KCNE1, KCNH2, KCNH3, KCNK1, KCNK9, KCNMB3, KCTD15, KCTD17, KCTD21, KDF1, KDM3A, KDM8, KHK, KIAA0586, KIAA2012, KIAA2013, KIF12, KIF15, KIF17, KIF18A, KIF20B, KLF1, KLF16, KLF2, KLF6, KLHDC4, KLHL15, KLHL23, KLHL40, KLHL6, KLHL7, KLK15, KLK4, KLK5, KNSTRN, KREMEN1, KRT12, KXD1, LACTB2, LAD1, LALBA, LAMTOR2, LANCL2, LAT, LCA5, LDHB, LDHC, LEKR1, LENG1, LGALS1, LGI1, LHFPL1, LHX4, LHX8, LIMD1, LIMD2, LIMK1, LIMS2, LIN7B, LIN7C, LIN9, LMAN2L, LMBR1L, LMF1, LMO2, LMTK3, LONP1, LPAR2, LPCAT4, LRATD2, LRCH4, LRFN1, LRFN3, LRMDA, LRP4, LRP5, LRPAP1, LRRC14, LRRC41, LRRC46, LRRC47, LRRC49, LRRC61, LRSAM1, LSM10, LSM4, LSM6, LUC7L, LY6G6D, LYPLAL1, LYRM1, LYRM4, LYSET, LYSMD1, LYSMD2, LYZL4, MAD1L1, MAD2L1, MAD2L1BP, MAF1, MAG, MALSU1, MAMDC4, MANBA, MANEA, MAP10, MAP1LC3A, MAP2K2, MAP2K3, MAP2K5, MAP3K11, MAP3K12, MAP3K14, MAP4K1, MAP4K2, MAPK13, MAPK7, MAPKAPK2, MARCHF2, MARCHF9, MARK4, MARS1, MASP1, MAST2, MAST3, MATCAP1, MAX, MBD3, MBD6, MBLAC1, MBOAT2, MCAT, MCCD1, MCRS1, MDH1, MEA1, MED10, MED12, MED31, MED8, MEF2D, MELK, MEN1, MEPCE, MESP1, MET, METTL13, METTL14, METTL17, METTL23, METTL26, METTL3, MFAP3L, MFAP4, MFSD11, MFSD12, MFSD2A, MGMT, MIB2, MICAL1, MICOS13, MIEF2, MIER1, MIMS2, MINDY2, MINK1, MISP, MISP3, MITD1, MIX23, MKLN1, MKRN1, MKS1, MLST8, MLYCD, MMAB, MMACHC, MMD2, MMP23B, MMP27, MND1, MOB3A, MOCS1, MOCS2, MON1A, MORC1, MORC3, MORN3, MOV10, MPC1L, MPDU1, MPHOSPH9, MPND, MPPE1, MPPED1, MPV17L2, MRC1, MRC2, MRGBP, MRM1, MRPL10, MRPL12, MRPL14, MRPL17, MRPL19, MRPL24, MRPL27, MRPL28, MRPL30, MRPL36, MRPL37, MRPL41, MRPL44, MRPL45, MRPL46, MRPL47, MRPL50, MRPL51, MRPL52, MRPL54, MRPL55, MRPL9, MRPS11, MRPS12, MRPS15, MRPS18A, MRPS2, MRPS25, MRPS33, MRPS6, MRPS7, MRPS9, MSANTD3, MSH3, MSMO1, MSRB1, MST1, MST1R, MSTO1, MT3, MTAP, MTBP, MTCL2, MTHFS, MTMR1, MTMR14, MTO1, MTRES1, MTX1, MUL1, MUS81, MVB12A, MVD, MVK, MVP, MYADM, MYBBP1A, MYBPC2, MYBPC3, MYEF2, MYG1, MYH14, MYH6, MYL11, MYL3, MYL6, MYO18A, MYO7A, MYO9B, MYORG, MZB1, NAA10, NAA38, NAA80, NACAD, NACC2, NANS, NAPEPLD, NAPRT, NAT9, NAXD, NAXE, NCAPH2, NCF1, NCKAP5L, NCKIPSD, NCLN, NCOA5, NDC1, NDC80, NDRG3, NDST1, NDUFA10, NDUFA13, NDUFA2, NDUFA5, NDUFA7, NDUFA8, NDUFA9, NDUFAB1, NDUFAF5, NDUFB11, NDUFB3, NDUFB7, NDUFC1, NDUFS1, NDUFS7, NDUFS8, NDUFV1, NDUFV3, NEDD1, NEIL1, NEIL3, NEK11, NEK9, NELFCD, NELFE, NENF, NEURL2, NEUROG2, NFIL3, NFKB2, NFKBIE, NFRKB, NFYC, NGDN, NGLY1, NHEJ1, NHERF1, NID1, NISCH, NLRC5, NLRP3, NLRP4, NME7, NOBOX, NOC2L, NOC4L, NOD1, NOD2, NOL4L, NOP2, NOP53, NOP9, NOS2, NOS3, NOSIP, NOTO, NPAS1, NPDC1, NPEPL1, NPL, NPLOC4, NPM1, NPR2, NPRL2, NPRL3, NPTX2, NR0B1, NR1H3, NR2C2AP, NR4A3, NRAP, NSDHL, NSFL1C, NSUN5, NT5C3A, NT5DC2, NTMT1, NUAK2, NUBP2, NUBPL, NUCB1, NUDC, NUDCD3, NUDT1, NUDT14, NUDT16, NUDT18, NUDT22, NUP107, NUP160, NUP35, NUP37, NUP43, NUP93, NUTM1, NXN, NXT1, NYX, OGDH, OGDHL, OGFOD2, OGG1, OLFM4, OMA1, ONECUT2, OOSP2, OOSP3, OPA3, OR4B1, ORAI1, ORC6, OSBP, OSBP2, OSBPL2, OSCP1, OSER1, OSGEPL1, OSGIN2, OTUB1, OTUB2, OXLD1, OXNAD1, OXSM, P2RX4, P2RX5, P2RY14, P2RY6, P3H1, PAAF1, PADI6, PAFAH1B3, PAGE2B, PAGR1, PAIP2, PALB2, PALLD, PALM, PAMR1, PANK2, PAPLN, PAQR7, PARD6A, PARD6B, PARK7, PARP14, PARP2, PARVB, PATE1, PATL2, PATZ1, PAXX, PBK, PCDH12, PCDHGA4, PCGF3, PCID2, PCLAF, PCMTD2, PCNA, PCNP, PCNX3, PDCL2, PDIA2, PDILT, PDK2, PDK3, PDLIM2, PDLIM7, PDPN, PELP1, PEMT, PER1, PET100, PEX11B, PEX11G, PEX16, PEX3, PFDN1, PFKM, PFKP, PGAM2, PGAP1, PGLS, PGP, PGS1, PHC1, PHF5A, PHKG2, PHLDB1, PHLDB3, PHRF1, PHYKPL, PI4KA, PIEZO1, PIGC, PIGG, PIGO, PIGP, PIGT, PIN1, PINK1, PIP4K2B, PIP4P1, PITPNA, PKD1, PKN1, PLA2G10, PLA2G15, PLBD1, PLCD1, PLCD3, PLCXD3, PLD6, PLEKHB1, PLEKHD1, PLEKHG3, PLEKHG5, PLEKHO1, PLGRKT, PLIN3, PLIN5, PLOD1, PLOD3, PLPP1, PLPPR3, PLRG1, PLS3, PLTP, PLXNB2, PM20D2, PMF1, PMM1, PMS1, PMVK, PNISR, PNKP, PNPT1, PNRC1, POC1A, POC5, POFUT2, POGLUT2, POLA2, POLB, POLD1, POLD4, POLDIP2, POLE2, POLE4, POLL, POLR1A, POLR2B, POLR2C, POLR2D, POLR2G, POLR2I, POLR2K, POLR3H, POMGNT1, POMGNT2, POMT1, POMT2, PPA2, PPAN, PPAT, PPCDC, PPFIA4, PPIB, PPIF, PPIL4, PPIP5K2, PPM1B, PPM1G, PPM1H, PPM1J, PPOX, PPP1R13B, PPP1R14D, PPP2R5D, PPP3CC, PPP4C, PPP6C, PPWD1, PQBP1, PRCP, PRDX1, PRDX3, PRDX5, PRICKLE4, PRKAR1A, PRKCA, PRKCZ, PRMT2IP, PRMT7, PRMT9, PRODH2, PRPF31, PRR23E, PRR5L, PRRC2B, PRRT1B, PRSS2, PRSS23, PRSS53, PRSS8, PRXL2B, PSD2, PSKH1, PSMA2, PSMA5, PSMA6, PSMB10, PSMC3IP, PSMC5, PSMD4, PSME1, PSME2, PSME3IP1, PSMF1, PSMG1, PSPH, PSTPIP1, PTBP3, PTCD1, PTDSS2, PTGR3, PTK6, PTPA, PTPMT1, PTPN23, PTPN9, PTRH1, PTS, PTTG1IP, PUF60, PUS10, PUS7L, PUSL1, PWWP3B, PYGB, QARS1, QPRT, QSER1, QTGAL, QTRT1, RAB11FIP4, RAB11FIP5, RAB3GAP1, RAB40C, RAB43, RAB4B, RAB5C, RAB6B, RABAC1, RABEP2, RABGAP1, RABL6, RACK1, RAD1, RAD18, RAD51AP1, RAD51AP2, RAD9A, RAE1, RANBP17, RANGAP1, RAPGEF1, RARS2, RASGEF1A, RASGRP1, RASL10A, RASL11A, RBBP4, RBBP7, RBBP9, RBIS, RBM15B, RBM3, RBM44, RBP1, RBP2, RBPJ, RBPMS2, RCL1, RCN3, RDH5, RECQL4, RECQL5, REDIC1, RELA, RELT, RESF1, RETREG2, RFC3, RFC4, RFX1, RFXANK, RGL1, RGP1, RGS10, RGS19, RGS5, RHBDD2, RHBG, RHCG, RHOBTB1, RHOC, RHOD, RHOG, RHOV, RICTOR, RIDA, RIGI, RIMKLA, RIMS3, RIN2, RIPPLY2, RIT1, RMI1, RMND5B, RNASEH2C, RND2, RNF121, RNF122, RNF138, RNF146, RNF166, RNF169, RNF185, RNF227, RNF25, RNF31, RNF6, RNF7, RNFT1, RNH1, ROGDI, ROMO1, RPA3, RPGRIP1L, RPL10, RPL12, RPL13, RPL13A, RPL21, RPL23, RPL23A, RPL24, RPL26, RPL29, RPL30, RPL32, RPL34, RPL35, RPL36AL, RPL37A, RPL38, RPL6, RPL7L1, RPLP2, RPN2, RPP40, RPS12, RPS13, RPS14, RPS15, RPS16, RPS18, RPS19, RPS19BP1, RPS25, RPS26, RPS29, RPS5, RPS6KL1, RPS8, RPS9, RPUSD1, RPUSD2, RRP1, RRP12, RRP1B, RRP36, RRP7A, RRP9, RSL24D1, RSPH9, RTCB, RTL6, RTN4IP1, RTN4RL2, RTRAF, RUSC2, SAC3D1, SAMD4A, SAMM50, SAR1B, SARNP, SARS2, SAT1, SAT2, SAYSD1, SBSN, SCAMP2, SCAMP3, SCAMP4, SCARA5, SCGB3A2, SCLT1, SCNM1, SCO2, SCRG1, SCYL1, SDF4, SDHAF1, SDHAF4, SDR42E1, SDS, SEC23A, SELENOM, SELENON, SELENOO, SELENOS, SEMA4B, SENP3, SENP7, SEPTIN6, SEPTIN8, SERF1A, SERHL2, SERPINB6, SERTAD1, SESN2, SETD1B, SETD6, SETD7, SF3A2, SF3B3, SF3B5, SFN, SFT2D1, SGK2, SGO1, SGO2, SGPL1, SGSM2, SGTA, SH2B2, SH2D1A, SH2D5, SH3BP2, SH3GLB2, SH3RF1, SHARPIN, SHD, SHF, SHFL, SHLD2, SHQ1, SHROOM3, SIAH1, SIAH3, SIDT1, SIRT4, SIRT5, SIRT6, SIRT7, SKIC8, SKP2, SLA2, SLC10A4, SLC12A4, SLC12A9, SLC16A13, SLC16A5, SLC1A4, SLC25A1, SLC25A10, SLC25A17, SLC25A19, SLC25A31, SLC25A38, SLC25A39, SLC25A48, SLC25A53, SLC25A6, SLC27A1, SLC27A4, SLC28A3, SLC29A4, SLC30A1, SLC30A6, SLC35A1, SLC35A4, SLC35B1, SLC35F6, SLC35G1, SLC35H1, SLC37A2, SLC38A1, SLC38A8, SLC39A10, SLC41A3, SLC45A4, SLC46A1, SLC47A1, SLC48A1, SLC5A2, SLC66A2, SLC68A1, SLC6A12, SLC75A1, SLC7A3, SLC7A5, SLC7A7, SLC8B1, SLCO1B3, SLIRP, SLIT3, SMAD1, SMAD3, SMAD5, SMARCAL1, SMARCD2, SMARCD3, SMC1B, SMC6, SMCO2, SMIM11, SMIM26, SMPD2, SMPDL3A, SMU1, SMURF1, SNAI3, SNAP29, SNF8, SNIP1, SNPH, SNRNP40, SNRPA1, SNTA1, SNU13, SNX15, SNX17, SNX19, SNX2, SNX21, SNX22, SNX30, SNX31, SNX7, SORD, SOWAHB, SOWAHD, SPACA3, SPACA9, SPAG16, SPAG5, SPAG8, SPATA16, SPATA19, SPATA24, SPC24, SPCS3, SPG7, SPHK2, SPICE1, SPNS2, SPNS3, SPOPL, SPOUT1, SPR, SPRING1, SPRY2, SPSB3, SPTBN2, SPTLC1, SRA1, SRD5A2, SRM, SRP68, SRPX, SRRD, SRRT, SSBP1, SSBP4, SSR1, ST3GAL4, ST6GALNAC4, STAG2, STAMBP, STAP2, STARD13, STARD3, STAT2, STAT5A, STEAP2, STEAP3, STIMATE, STIP1, STK17A, STK25, STK40, STMP1, STOML3, STX16, STX1A, STX4, STX5, STX7, STX8, STYXL1, SUCLG1, SUCLG2, SUGP1, SULF2, SULT1B1, SUPT4H1, SURF2, SURF4, SUV39H1, SWSAP1, SWT1, SYCE1, SYCN, SYDE2, SYNE3, SYNGR4, SYT2, SYT5, SYTL1, SZRD1, TAB1, TACO1, TADA2A, TAF13, TAF1A, TAF1C, TAF5L, TAF6L, TAF9, TAGAP, TAGLN, TALDO1, TANGO2, TANK, TAOK3, TAP1, TARBP1, TARBP2, TARS1, TAS1R3, TAT, TBC1D1, TBC1D10B, TBC1D15, TBC1D24, TBC1D25, TBC1D32, TBCC, TBCD, TBK1, TBL3, TBPL1, TBXA2R, TCF19, TCF25, TCF3, TCIRG1, TCL1B, TCOF1, TCP11, TCP11L2, TDRD10, TEAD2, TEAD3, TEAD4, TECR, TEDC2, TEK, TEKT1, TEN1, TESK1, TEX261, TEX264, TEX35, TEX47, TEX52, TFAP2A, TFDP2, TFPI2, TFPT, TFR2, TGDS, TGIF2, THAP3, THAP7, THBS3, THEM5, THEMIS, THOC2, THOC3, THRA, THTPA, TIMD4, TIMM10, TIMM13, TIMM17A, TIMM17B, TIMM22, TIMM50, TIMM8A, TIMP2, TIMP4, TK1, TKFC, TKT, TLCD1, TLCD3A, TLE3, TLR5, TM2D3, TM4SF5, TM7SF2, TMC4, TMED1, TMEM101, TMEM11, TMEM120A, TMEM125, TMEM128, TMEM134, TMEM138, TMEM140, TMEM147, TMEM156, TMEM160, TMEM163, TMEM164, TMEM175, TMEM178A, TMEM179B, TMEM186, TMEM200B, TMEM201, TMEM213, TMEM216, TMEM219, TMEM225B, TMEM248, TMEM266, TMEM268, TMEM38A, TMEM40, TMEM42, TMEM60, TMEM63A, TMEM69, TMEM86A, TMEM9, TMIGD1, TMPRSS7, TMSB10, TMSB4X, TMUB1, TNFRSF1A, TNIP1, TNK1, TNNI3K, TNNT1, TNPO1, TNRC18, TOE1, TOM1L2, TOMM20, TOMM34, TOMM40, TOMM40L, TONSL, TOP1MT, TOP2A, TOP2B, TOP3A, TOP3B, TOR1A, TP53INP2, TPCN1, TPD52, TPI1, TPM2, TPM4, TPR, TPRG1L, TPRKB, TPST2, TPT1, TPX2, TRAF2, TRAFD1, TRAPPC2L, TRAPPC5, TREH, TREX1, TRIM36, TRIM41, TRIM77, TRIP4, TRIQK, TRIR, TRMT11, TRMT5, TRPM4, TRPT1, TRPV6, TSACC, TSC2, TSEN54, TSLIG3C, TSPAN13, TSPAN14, TSPYL5, TSR3, TSSK3, TTC17, TTC28, TTC7A, TTI1, TTLL11, TTLL12, TTLL4, TUBA1B, TUBA4A, TUBB4B, TUBB6, TUFM, TUT1, TVP23A, TWF1, TXN2, TXNDC12, TXNDC15, TXNDC5, TYR, TYSND1, UBALD1, UBALD2, UBC, UBE2J1, UBE2J2, UBE2L6, UBE2M, UBE2O, UBE2Z, UBE4A, UBL7, UBQLN4, UBTD2, UBXN1, UBXN11, UBXN6, UCK1, UCK2, UCKL1, UFSP2, ULK1, UNC13D, UPP1, UQCC2, UQCR11, UQCRC1, URM1, UROD, USE1, USF1, USP11, USP33, USP36, USP39, USP44, USP45, USP5, USP53, USP8, UST, UTP25, UTS2, UXT, VAC14, VAMP1, VAMP8, VARS1, VASP, VAT1, VCAN, VEGFB, VLDLR, VMAC, VMP1, VOPP1, VPS11, VPS13B, VPS13C, VPS18, VPS50, VPS51, VPS72, VRK3, VTI1B, VWA3A, VWA5B2, WASHC1, WASHC3, WBP2, WDR13, WDR18, WDR19, WDR25, WDR3, WDR33, WDR46, WDR47, WDR48, WDR5, WDR53, WDR54, WDR55, WDR6, WDR74, WDR76, WDR82, WDR83, WDR89, WDR91, WFDC1, WFS1, WIPF2, WNT2B, WNT7A, WRAP53, WWC3, WWTR1, XAB2, XKRX, XPO4, XRCC1, XRN1, XTBD1, YARS2, YBX2, YBX3, YIF1A, YIF1B, YIPF2, YIPF3, YKT6, YOD1, YPEL1, YPEL5, YTHDF1, YY1, ZAR1, ZBTB1, ZBTB17, ZBTB48, ZBTB8B, ZC2HC1A, ZC2HC1B, ZC3H18, ZC3H8, ZDHHC6, ZEB2, ZFAND2B, ZFAND3, ZFAT, ZFP36L2, ZFP62, ZFTRAF1, ZFYVE1, ZHX1, ZKSCAN4, ZMAT3, ZMIZ2, ZMYND19, ZNF146, ZNF18, ZNF202, ZNF212, ZNF226, ZNF235, ZNF24, ZNF251, ZNF263, ZNF268, ZNF276, ZNF280D, ZNF283, ZNF3, ZNF300, ZNF335, ZNF383, ZNF384, ZNF408, ZNF438, ZNF449, ZNF502, ZNF524, ZNF526, ZNF550, ZNF567, ZNF574, ZNF592, ZNF593, ZNF613, ZNF621, ZNF622, ZNF630, ZNF653, ZNF671, ZNF692, ZNF696, ZNF71, ZNF710, ZNF74, ZNF75D, ZNF777, ZNF821, ZNF839, ZNHIT1, ZNHIT2, ZNRD2, ZNRF1, ZP3, ZPBP2, ZPR1, ZSCAN30, ZSWIM8, ZUP1, ZWILCH, ZXDC, ZYX

Column: pone.0305893.s002.xlsx-Table_S2-Unnamed_1
Genes (53): BORA, CCAR1, CCNB1, CCNT1, CDC123, CDC20, CDC25A, CDC25B, CDC26, CDC40, CDC45, CENPE, CENPI, CENPN, CEP128, CEP131, CEP290, CEP57, CEP57L1, CETN3, CHEK1, DAZL, DCLRE1A, EME2, ESCO2, FIGLA, FOXF1, FOXK2, FOXM1, FOXR2, FOXS1, KNSTRN, LCA5, MAD1L1, MAD2L1, MISP, MND1, NGDN, NOBOX, OOSP2, OOSP3, PCNA, PER1, POC5, RAD1, RMND5B, SGO1, SGO2, SKP2, SPICE1, ZAR1, ZP3, ZPBP2

Column: pone.0305893.s003.xlsx-Table_S3-Unnamed_1
Genes (101): ATP5IF1, ATP5PD, ATP5PF, ATPAF2, CLPP, COA4, COQ10A, COQ10B, COQ4, COX14, COX19, COX4I1, COX7A1, COX7A2, CYB5R1, ETFB, ETFBKMT, GTPBP3, IMMP2L, LONP1, MALSU1, MCCD1, MICOS13, MIEF2, MIX23, MPC1L, MPV17L2, MRM1, MRPL10, MRPL12, MRPL14, MRPL17, MRPL19, MRPL24, MRPL27, MRPL28, MRPL30, MRPL36, MRPL37, MRPL41, MRPL44, MRPL45, MRPL46, MRPL47, MRPL50, MRPL51, MRPL52, MRPL54, MRPL55, MRPL9, MRPS11, MRPS12, MRPS15, MRPS18A, MRPS2, MRPS25, MRPS33, MRPS6, MRPS7, MRPS9, MSTO1, MTO1, MTRES1, MTX1, MUL1, NDUFA10, NDUFA13, NDUFA2, NDUFA5, NDUFA7, NDUFA8, NDUFA9, NDUFAB1, NDUFAF5, NDUFB11, NDUFB3, NDUFB7, NDUFC1, NDUFS1, NDUFS7, NDUFS8, NDUFV1, NDUFV3, NUBPL, OPA3, PET100, SARS2, SCO2, TACO1, TIMM10, TIMM13, TIMM17A, TIMM22, TIMM50, TIMM8A, TOMM20, TOMM34, TOMM40, TOMM40L, UQCR11, UQCRC1

Column: pone.0305893.s004.xlsx-Table_S4-Unnamed_1
Genes (15): DHCR7, ETFA, FDX2, FDXR, HSD17B1, HSD17B2, HSD17B7, HSD17B8, NSDHL, OXLD1, OXNAD1, SRA1, SRD5A2, STARD13, STARD3

Column: pone.0305893.s005.xlsx-Table_S5-Unnamed_1
Genes (31): CAT, GLRX3, GPX1, GPX4, GPX6, GSTK1, GSTM3, HAGH, MT3, NOS2, NOS3, NXN, OMA1, OSER1, OSGIN2, PRDX1, PRDX3, PRDX5, PRXL2B, ROMO1, SELENOM, SELENON, SELENOO, SELENOS, SIRT4, SIRT5, SIRT6, SIRT7, TXN2, TXNDC15, TXNDC5

Column: pone.0305893.s006.xlsx-Table_S6-Unnamed_1
Genes (39): ABCA7, AUP1, BCAP31, BID, CABLES1, CDK5RAP3, CEBPB, DDRGK1, DDX3X, DERL1, DERL3, DNAJB2, EIF2A, FBXO17, FIS1, GSK3B, IFT38, IKBKG, NGLY1, NPLOC4, PARK7, PDIA2, RCN3, RNF121, RNF185, RNFT1, SESN2, SGTA, SPOPL, SRPX, TMUB1, TXNDC12, UBE2J1, UBE2J2, UBE4A, UBXN1, UBXN6, WFS1, YOD1

Column: pone.0305893.s007.xlsx-Table_S7-Unnamed_1
Genes (49): BOP1, BUD23, FBL, RBIS, RIMKLA, RNASEH2C, RPL10, RPL12, RPL13, RPL13A, RPL21, RPL23, RPL23A, RPL24, RPL26, RPL29, RPL30, RPL32, RPL34, RPL35, RPL36AL, RPL37A, RPL38, RPL6, RPL7L1, RPLP2, RPS12, RPS13, RPS14, RPS15, RPS16, RPS18, RPS19, RPS19BP1, RPS25, RPS26, RPS29, RPS5, RPS6KL1, RPS8, RPS9, RRP1, RRP12, RRP1B, RRP36, RRP7A, RRP9, RSL24D1, SHFL

Column: pone.0305893.s008.xlsx-Table_S8-Unnamed_1
Genes (40): ACTL6A, ACTL7B, ACTR1B, ARPC3, BCAN, CDH15, CDH22, COL15A1, COL19A1, COL23A1, COL28A1, CSPG5, FAT2, HAPLN1, ITGA2, ITGAD, ITGAL, ITGB5, KRT12, LAD1, LGALS1, MAP10, MAP1LC3A, MYBPC3, MYEF2, MYH14, MYO18A, MYO7A, MYO9B, NID1, NYX, PAPLN, PLS3, TAGLN, TEDC2, TUBA4A, TUBB4B, TUBB6, VCAN, VMAC

Column: pone.0305893.s010.xlsx-Table_S10-S10_Table_Differentially_expressed_genes_associated_with_oocytes_cell_cycle_and_cell_devisions_in_human_MII_oocytes_versus_GV_oocytes; pone.0305893.s010.xlsx-Table_S10-Unnamed_1
Genes (88): ANAPC10, ANAPC13, ATRX, BOD1L1, BORA, CCNF, CCNG2, CCNH, CCNI2, CCNK, CCNQ, CCNT1, CCNT2, CCSAP, CDC14A, CDC16, CDC26, CDC27, CDC42, CDC6, CDK10, CDK11A, CDK16, CDK2AP2, CDK8, CDKN3, CENPA, CENPE, CENPF, CENPK, CENPM, CENPO, CENPX, CEP131, CEP192, CEP290, CEP68, CEP72, CEP97, CETN2, CHAMP1, CNNM1, CNNM2, CNTRL, CSPP1, CYREN, DPPA3, DPPA5, ESCO1, FBXO42, FBXO43, GBX2, HIRA, HPF1, INCENP, KIF22, KIF3C, KIF4B, KIF5C, KIF7, KIFC2, KNL1, MAD1L1, MAD2L1, MAD2L2, MAP2K1, MAP2K6, MAP3K6, MAP4K3, MAP4K5, MAPK12, MAPK8, MEI1, MEIG1, MKKS, MZT1, NOBOX, NODAL, OOEP, OOSP3, OOSP4A, POU5F1, PTTG1, RMND5B, SGO2, SKP2, SPINDOC, TEX15

Column: pone.0305893.s011.xlsx-Table_S11-S11Table_Differentially_expressed_genes_associated_with_mitochondria_and_oxidative_phosphorylation_in_human_MII_oocytes_versus_GV_oocytes
Genes (64): AIFM2, COX11, COX17, COX5A, EARS2, MALSU1, MCUR1, MPV17L2, MRM3, MRPL11, MRPL12, MRPL15, MRPL20, MRPL27, MRPL28, MRPL33, MRPL36, MRPL45, MRPL46, MRPL47, MRPL52, MRPL53, MRPL54, MRPL58, MRPS11, MRPS12, MRPS16, MRPS17, MRPS18A, MRPS2, MRPS22, MRPS34, MTCH2, MTERF2, MTERF3, MTERF4, MTFMT, MTFP1, MTFR1L, MTG1, MTPAP, MUL1, NDUFA10, NDUFA12, NDUFA6, NDUFAF5, NDUFAF6, NDUFAF8, NDUFV1, NT5M, OXA1L, PMPCA, PTPMT1, SQOR, TACO1, TIMM10B, TIMM23, TIMM50, TIMM8A, TOMM40, TRMU, UQCC2, UQCC3, UQCRC1

Column: pone.0305893.s011.xlsx-Table_S11-Unnamed_1
Genes (77): AIFM2, COX11, COX17, COX5A, EARS2, MALSU1, MCUR1, MPV17L2, MRM3, MRPL11, MRPL12, MRPL15, MRPL20, MRPL27, MRPL28, MRPL33, MRPL36, MRPL45, MRPL46, MRPL47, MRPL52, MRPL53, MRPL54, MRPL58, MRPS11, MRPS12, MRPS16, MRPS17, MRPS18A, MRPS2, MRPS22, MRPS34, MT-ATP6, MT-ATP8, MT-CO1, MT-CO2, MT-CO3, MT-CYB, MT-ND1, MT-ND2, MT-ND3, MT-ND4, MT-ND4L, MT-ND5, MT-ND6, MTCH2, MTERF2, MTERF3, MTERF4, MTFMT, MTFP1, MTFR1L, MTG1, MTPAP, MUL1, NDUFA10, NDUFA12, NDUFA6, NDUFAF5, NDUFAF6, NDUFAF8, NDUFV1, NT5M, OXA1L, PMPCA, PTPMT1, SQOR, TACO1, TIMM10B, TIMM23, TIMM50, TIMM8A, TOMM40, TRMU, UQCC2, UQCC3, UQCRC1

Column: pone.0305893.s012.xlsx-Table_S12-S12_Table_Differentially_expressed_genes_associated_with_steroidogenesis_in_human_MII_oocytes_versus_GV_oocytes; pone.0305893.s012.xlsx-Table_S12-Unnamed_1
Genes (10): CYP20A1, CYP4B1, HSD11B1L, HSD17B11, HSDL1, MSMO1, NPC1, NPC2, NSDHL, STAR

Column: pone.0305893.s013.xlsx-Table_S13-S13_Table_Differentially_expressed_genes_associated_with_oxidative_stress_response_in_human_MII_oocytes_versus_GV_oocytes; pone.0305893.s013.xlsx-Table_S13-Unnamed_1
Genes (26): CHAC1, GLRX, GLRX3, GSTA1, GSTK1, GSTP1, GSTZ1, MGST3, NOS1AP, NOS2, NXN, OSER1, OSGIN1, OSGIN2, OXSR1, PRDX3, PRDX4, SELENOO, TMX2, TXNDC12, TXNDC15, TXNDC17, TXNL1, TXNL4A, TXNL4B, TXNRD2

Column: pone.0305893.s014.xlsx-Table_S14-S14_Table_Differentially_expressed_genes_associated_with_endoplasmic_reticulum_stress_in_human_MII_oocytes_versus_GV_oocytes; pone.0305893.s014.xlsx-Table_S14-Unnamed_1
Genes (43): ANKS4B, ATP2A3, BCL2L11, BOK, CEBPB, CHAC1, CREB3, EDEM3, EIF2AK4, EIF2S1, FAF1, GET4, IKBKG, LPCAT3, NCK2, NFE2L1, NR1H3, NRBF2, PLA2G6, PRKN, QRICH1, RASGRF1, RASGRF2, RNF121, RNF139, RNF185, RNF5, RNFT1, SGTA, SIRT1, SRPX, TBL2, TMUB1, TRIM13, TXNDC12, UBE2J2, UBXN1, UBXN4, UBXN6, UFC1, USP13, USP25, XBP1

Column: pone.0305893.s015.xlsx-Table_S15-S15_Table_Differentially_expressed_genes_associated_with_ribosomal_structure_and_function_in_human_MII_oocytes_versus_GV_oocytes; pone.0305893.s015.xlsx-Table_S15-Unnamed_1
Genes (39): RBFA, RIMKLA, RPF1, RPL10, RPL22L1, RPL26L1, RPL27, RPL28, RPL30, RPL36A, RPL39L, RPL7L1, RPL8, RPL9, RPLP0, RPLP1, RPS11, RPS13, RPS14, RPS18, RPS19, RPS2, RPS27, RPS27L, RPS28, RPS29, RPS4X, RPS6KA1, RPS6KA6, RPS6KB2, RPS9, RRBP1, RRP15, RRP36, RRP8, RRP9, SBDS, SHFL, TSR3

Column: pone.0305893.s016.xlsx-Table_S16-S16_Table_Differentially_expressed_genes_associated_with_cytoskeleton_and_extracellular_matrix_in_human_MII_oocytes_versus_GV_oocytes; pone.0305893.s016.xlsx-Table_S16-Unnamed_1
Genes (47): CFAP69, CKAP2, CKAP5, COL18A1, COL1A1, COL23A1, COL4A6, DES, FBL, FN1, FNDC10, FNDC7, FSD1, GREP1, IGF2BP3, IGF2R, IGFBP2, IGFBP5, IGFBP6, ITGAE, ITGAV, ITGB1, ITGB5, KNCN, KRT18, LAMA2, LAMB1, LIMA1, LTBP2, LTBP3, MAP1LC3B2, MAP9, MYBPC1, MYL3, MYO19, SCRIB, TBCA, TBCB, TEDC2, TUBA1B, TUBA3D, TUBA4A, TUBA4B, TUBAL3, TUBB4B, TUBE1, VMAC

Column: pone.0305893.s017.xlsx-Table_S17-2000-2023_QIAGEN_All_rights_reserved
Genes (282): ABCB6, ADIPOR1, ADRA1D, ANKS6, AOPEP, APLN, APOC3, ARG1, ASCL2, ATF4, ATIC, ATP5IF1, BACH1, BNIP3L, BRD2, BUB1B, CA9, CAB39L, CASR, CBX5, CCND1, CCNK, CCT8, CD200, CD24, CD40, CDC23, CDK19, CDK6, CDKN1A, CDKN2A, CEBPB, CHCHD10, CKAP2L, CLCN5, CLDN7, CLPB, CLPP, CLUH, CNP, COP1, COPS5, CPT1B, CREM, CSF1, CSHL1, CST5, CUL3, CYP24A1, DAXX, DCAF1, DDX3X, DGKD, DHX36, DIO3, E2F1, E2F4, E2F6, E2F7, EGFR, EHMT1, EIF2AK3, EIF4E, EIF4EBP2, EIF4EBP3, EIF6, ELK3, ELOVL3, EP400, ERBB2, EREG, ESR1, ESRRG, EWSR1, FASN, FBXO32, FCAR, FLCN, FLT1, FLVCR1, FMN2, FMR1, FOXM1, FOXO1, FOXO3, FOXO4, FUS, FZR1, GAS1, GATA1, GBA1, GC, GGA1, GGA2, GGA3, GHRL, GLI1, GLUL, GPBP1, GPR84, GSTA4, GTF2B, GTF2F1, GTF2F2, H2AZ1, HAX1, HDAC2, HELT, HEMK2, HGF, HIC1, HNF4A, HNRNPAB, HNRNPH1, HOXA10, HRAS, HSD11B1, HSP90B1, HSPD1, HYOU1, IDO1, IFNGR1, IFT88, IL1B, IL2RG, IL3, IL5, IRAK1, IRAK3, IRS1, ISLR, KDM4B, KDM5A, KIF3A, KLF3, KLF6, KLK4, KRAS, L1CAM, LARP1, LCK, LDB1, LDHA, LMO2, LONP1, MAP2K5, MAP3K10, MAP4K4, MAPK7, MAPT, MCM7, MDM2, MED13, MED30, MITF, MLXIPL, MOS, MPST, MTOR, MXD1, MYC, MYCL, MYCN, NEDD8, NELFA, NELFB, NELFCD, NELFE, NFE2L2, NFU1, NGLY1, NKX2-3, NLRP3, NLRX1, NOTCH4, NPPC, NR3C1, NR4A1, NUBPL, NUPR1, OGA, OMA1, PCLAF, PDK2, PEX5L, PGR, PHF12, PLA2G2A, PLA2G6, PNPLA7, POLG, POR, POU2F2, POU5F1, PPARA, PPARD, PPARG, PPARGC1A, PPARGC1B, PRKCG, PRL, PROM1, PTEN, PTGES, PTPN1, PTPRR, QKI, RABL6, RAE1, RARG, RASSF1, RB1, RBL2, RICTOR, RORC, RPS15, RPTOR, RRP1B, S100A10, S1PR4, SAPCD2, SELENOP, SGPP2, SH3TC2, SIGLEC8, SIRT2, SMYD1, SNAI2, SPARC, SPP1, STAR, STAT5B, STK11, STOX1, STX18, SULF2, SYVN1, TAF1, TAFAZZIN, TCF3, TCF4, TCOF1, TEAD1, TFAM, TFEB, TFRC, TGFB1, THEM6, THRA, THRB, TLE3, TLR1, TNF, TNPO3, TP53, TP63, TP73, TRAF5, TRAP1, TREX1, TRIB1, TRIM37, TRIM41, TRIM72, UBE2M, UBQLN2, UCHL1, UCP1, UQCC3, VCAN, VEGFB, WNT5A, WWTR1, XBP1, YAP1, YARS2, YES1, YTHDF1, ZBED6, ZBTB16, ZBTB17, ZNF768

Column: pone.0305893.s020.xlsx-Table_S20-2000-2023_QIAGEN_All_rights_reserved
Genes (288): A2M, ACAT1, ACSL4, ADCY1, ADRM1, AGO2, ALKBH1, ALKBH7, ANGPT2, AP2M1, APP, ATG5, ATIC, ATP5IF1, BRD2, BSG, C9, CALCA, CBFA2T3, CCN2, CCNK, CD38, CDC20, CDC27, CDKN1A, CDKN2A, CDKN2B, CDX1, CDX2, CHD8, CHFR, CIAO1, CKAP2L, CLOCK, CLPB, CLPP, CLUH, COP1, COPS5, CPT1B, CREM, CSF3, CSHL1, CST5, CYBA, DAP3, DDB1, DICER1, DIDO1, DIO3, DOT1L, DSCAM, DSCAML1, E2F1, E2F4, EGFR, EIF3E, EIF4E, EIF4G1, EP400, ERBB2, ERN2, ESR1, ETV7, FADD, FBXW7, FGF8, FLCN, FLT1, FN1, FNIP1, FOXO4, GABPA, GBP2, GCG, GDF2, GDF3, GFM2, GHRL, GNE, GNG2, GNMT, GPR174, GRB2, GTF2F1, H1-6, HAX1, HBP1, HIPK2, HMGXB4, HNF1B, HNF4A, HNRNPH1, HNRNPU, HOXA10, HRAS, HSD11B1, HSF1, HSP90B1, IARS1, IFNGR1, IFRD1, IFT57, IGF1, IGF2, IKBKB, IL12A, IL1B, IL4, ILF3, INSR, IRS1, KAT5, KDM5A, KISS1, KLF17, KLF5, KMT2E, LAMA4, LARP1, LCK, LDHA, LIF, LIMS1, LIMS2, LIN9, LMNA, LONP1, LRP6, LRPPRC, MACROH2A1, MALSU1, MAP3K8, MAP4K4, MAPK9, MCC, MED30, MEX3A, MITF, MLXIPL, MMP2, MMP3, MRPL12, MRPL14, MRTFA, MRTFB, MSC, MXD1, MYBL2, MYC, MYCL, NDUFA13, NELFB, NF1, NFAT5, NFE2L2, NFKBIA, NFYB, NKX2-1, NOTCH1, NOX4, NR4A1, NRIP1, NSUN3, NUPR1, OGA, ONECUT1, OSCAR, PADI2, PAK2, PAPOLA, PCLAF, PFKFB3, PHF12, PHGDH, PIGQ, PITX2, PKM, PLA2G6, PLCG2, PLCL1, PLD1, PNKP, PNPLA2, POLRMT, POU5F1, PPARD, PPARG, PPARGC1A, PPARGC1B, PPP3R1, PRDX4, PREB, PROC, PSMB5, PTBP1, PTCD1, PTEN, PTGS1, PTHLH, PTP4A1, PTPN1, PTPRR, PTTG1, RABGEF1, RAD50, RAG2, RANBP2, RAP1GDS1, RARG, RASSF1, RB1, RBM20, RGS2, RICTOR, RIPK1, RNF181, ROCK2, RORA, RORC, RPAP3, RPS15, RRM1, RUVBL1, S1PR4, SERPINA6, SERPINB7, SF1, SFPQ, SFTPC, SIGLEC8, SIRT3, SIX1, SKIC2, SKP2, SLC25A5, SLC6A4, SMAD2, SMYD1, SNAI1, SNAI2, SNF8, SPINT2, SPTLC1, SREBF1, SRF, SSTR2, STARD5, STK11, STX18, SYK, SYVN1, TAL1, TARDBP, TBX2, TCF4, TCOF1, TFAM, TFDP1, TGFBR2, THOC1, THRA, THRB, TIA1, TNF, TNFRSF9, TOX, TP53, TRAP1, TWIST2, TWNK, UBQLN2, UCHL5, UPF1, UQCC3, VCAN, VHL, WBP2, WT1, WWTR1, YAP1, YARS2, YBX1, ZBTB16, ZBTB20, ZEB1, ZFX, ZNF106
